Source: Rummagene, which extracts columns of genes from supplementary tables. Genes are given as human symbols even where the study used another organism, and not in the table's order.

Genes (63): CELA2A, IAPP, IFITM3, PPP1R1A, CD44, PRSS1, SST, C11orf96, PRSS2, BGN, LGALS1, GPX3, CELA3A, TACSTD2, CTRC, KLK1, TIMP1, TMSB4X, CPA2, PDGFRB, ANXA2, RPL10, PNLIPRP1, SPARC, INS, PLA2G1B, IL32, PEMT, CTRL, IGFBP4, COL6A1, ENG, S100A11, CLPS, PRSS3, CPB1, PPY, CLU, CPA1, CD24, PCSK1N, IGFBP7, SYCN, CTRB2, COL6A2, KRT19, SCG5, KRT7, MMP14, TMSB10, CELA3B, CTRB1, CYGB, GC, CALD1, CD99, SPINK1, GCG, SERPINH1, TTR, REG1A, FKBP10, GNAS
Column: 12933_2025_2865_MOESM1_ESM.xlsx-Table_S6-Table_S6_Classification_of_the_64_genes_used_in_PanSubPred

Genes (1472): MYADM, BIRC2, PRICKLE1, CCDC124, HECTD4, PLXND1, MIB1, HOOK1, DIS3L2, RRAGC, ADK, MTMR12, NSMAF, LPCAT1, LMNA, PELI2, RPL7L1, ID2, PLAU, KLF6, MIMS1, SLC1A4, SERPINB9, FKBP1B, PNN, ATP13A3, PTBP1, SKI, MAN2C1, HYI, ACADM, PBDC1, MRPS30, MGAT4A, KATNBL1, C8orf33, CASP2, E2F4, HNF1B, SH3PXD2B, PCGF2, LAMB3, PPARD, RDH13, GMCL1, IFT74, SLC2A8, RAD23B, ACLY, KLHL5, PSMD13, MOCS2, PRSS22, ARHGAP32, COL27A1, MRFAP1, FOXA2, NPR3, CHMP6, ELP3, CLDN10, SLC35B1, NIPAL2, ANGPTL4, SLC9B2, CHD8, LMTK2, ANXA3, OCLN, CFAP221, PLEKHG3, ISG20, RPL18, SLC30A6, RANBP9, CHPF, DRG1, NFYA, LYPLA2, SMG5, SFN, AMBRA1, CDKN2B, HNRNPA0, HSPA14, ING2, RTKN, ITGA3, NCEH1, GC, ITGAE, CHMP2B, PHF23, NF1, PRKD1, CRYAB, COLGALT1, NFX1, FUCA1, AQP1, RHOT1, OPA1, SLC30A7, NCOA2, MYO1E, CCDC117, RWDD3, ARID2, KCNK5, DAB2IP, ARF6, C1R, PIK3CD, HADHB, SLC25A22, ASCL2, ACAA2, SCAP, DDX27, EED, SLC37A3, SLC12A2, PPP2R3B, EIF3M, GOLGA4, CCT5, CD2BP2, BAZ2A, F3, CPNE2, CD151, SERF2, SMARCA1, SLC12A6, DTX2, GAN, RAB32, DDX3X, PPARA, SLC2A3, CDC42EP1, CAPZB, MXD4, RHOV, MAP2K3, CNOT1, ABHD4, SEMA7A, GOLM1, IFRD2, HMOX1, RBMS1, LRP5, SMAP1, CRYZ, CDK5RAP2, RNF24, CSF1, FOXP1, MTCH1, PEX13, CRB3, MPHOSPH10, CDCP1, ADRM1, PAWR, ADM, CHD3, GEMIN4, CDC37L1, SFXN1, PNMA1, ELL, RNF6, GATA6, PLEC, SLC25A23, MACF1, HEBP2, PALLD, ORC5, EIF4EBP1, POLR3A, NAA16, CCNL1, SETD3, CXCL8, PBXIP1, RALA, APC, CHLSN, LOXL4, PACRG, BHLHE41, GPX1, MRPL42, BCAS3, DUSP6, GLIS3, FKBP7, CASP4, MFAP2, DZIP3, APEX1, DTX3, PAPOLA, CALCOCO1, MYO1B, FERMT2, KAT5, HERC1, FASN, FGG, FAM13A, FLOT1, MRPL21, EPS8L1, CEP112, CIRBP, PSMA4, FKBP15, CLTB, FAM162A, ARHGAP21, IP6K2, MCL1, CFAP36, MGAT2, CALD1, HIPK2, BRD3, ARG2, GADD45B, RASSF4, MAPK1IP1L, SART3, BCL2L12, CDC123, RPL26, SERPINA1, EPS15L1, CRIP1, PROM1, ANKS6, CTSH, IGHMBP2, SLC48A1, GTF2A2, DCAF10, KDM2A, IFT25, AMOTL1, KRIT1, F11R, PRKCD, ATF5, SHISA4, ABCA2, MYH10, MTPN, EHHADH, PDE7A, PCBP3, EVA1C, EFEMP2, IER2, ATP6V0E2, PTTG1IP, R3HDM1, PCTP, B4GALT5, SLC15A4, CDC16, NCALD, DCP1A, GAS6, COL1A2, LRP3, HIC1, POLR2A, CLCN3, FERMT1, GPR143, AMBP, FOSB, ELK3, CCDC51, CXCL16, NBPF11, CTDSP1, MUL1, DCBLD2, IQGAP2, NAV2, MORN4, PIK3R2, MPLKIP, NPEPPS, NR5A2, PANX1, PLTP, MED24, GOLGB1, DHRS3, PTGS2, MINPP1, KLHDC10, PIGV, CPNE3, CCND1, H6PD, MDP1, BDH2, ANTXR1, GCG, CTSB, MBP, PIGH, AK3, MANBA, FLNC, MTMR7, BIVM, KLHL7, AATF, OSBPL1A, PPM1B, MED25, KIAA1191, FAM3A, EGR2, EPHB6, CASP8, DCAF13, IREB2, GIT2, ARHGEF2, SLC2A4RG, HNRNPAB, CFAP20, CIC, LATS2, SEMA4C, RPL5, SMIM3, NIPAL3, LRRFIP2, CHN2, AKR1A1, ACTB, RPS14, ANXA6, PRR15L, GTF2F2, PARVA, PHLDA1, ARHGDIB, ANXA11, CPPED1, NTRK2, DUSP5, CEP170, GPX4, PDP1, LLGL1, DDX5, ADH1C, AUTS2, PSENEN, PTP4A1, MAPKAP1, BCL9L, HERPUD2, GPR176, NCBP2, PDIA4, GOPC, RALGPS1, CDKN2A, CAV1, ECHDC2, PLK3, CAPN2, PPP4C, CEBPD, LIF, PRPS2, RBPJ, CASP7, BSDC1, MRTO4, FAF1, KRT18, ERBB3, C1S, CEACAM19, GLS, MTIF3, BRD2, PPP1CB, ARHGEF1, MBD3, PEX26, RMI2, RHOA, HMGXB4, NME3, RRAS, RAD23A, PDZD2, PPP3CB, CXCL3, CRTC1, FADD, NFATC2, CTNNB1, RNF13, ARHGEF6, GGNBP2, MTF1, PXDN, BCL7C, AASS, APLP2, PRPF6, DDX17, EIF4E2, NEK9, HAUS4, DTWD1, CXCL2, DGKA, BTG3, SLC46A3, FBXL18, MAPK3, MTX1, NTM, SMARCD3, HES4, BCL2L11, ASS1, CRACDL, ADAMTS10, SIPA1L1, GLYR1, ERI3, PRRC2C, PPP1R2, SLC4A4, COMMD6, ORMDL2, EPHA2, FOSL1, ARHGEF7, HHEX, IPO5, PABIR1, PINK1, CDC23, NEURL1, CUL1, CENPV, DALRD3, PURB, NSFL1C, KRT8, FNDC3B, EIF1B, PODXL, PTPN1, DPYSL4, IL6ST, KLHL24, PPP4R1, PATZ1, RIN2, PLOD2, CREB3L4, GADD45A, PTPRF, KCTD16, MST1, RUVBL2, MYO6, PPP1R15A, C1orf54, RPS4X, GRK6, CHI3L2, KIFC3, RHOB, MPV17, PEX19, COXFA4L2, IL1A, HGS, ECE1, PEBP1, NFIC, RPL14, LSR, PDGFB, REPS2, PMEPA1, ACTR1B, ENC1, AP4M1, PRPF40B, RNPEP, ATG5, FAM32A, FARP1, INSR, HSP90B1, PRDM4, SEC14L2, IRAK2, KCNH2, DHRSX, BABAM1, JUP, CSTF3, ELF3, MSN, PLA2G12A, KRT7, MAP1B, GLRX5, ITPR1, GCNT3, CASKIN2, MAST4, SKIL, MSANTD3, LTB, FAM20C, ITPKC, ILK, DEXI, ALDOA, FNTA, BNIP3L, KCTD3, HYAL2, CHEK1, MTMR11, KCNJ15, ATF3, DDOST, DPP4, HIF1A, CFI, BIN1, SLC52A2, LRRFIP1, BCL2L13, RHOF, CCT4, RAP1GAP, GSTK1, HSD3B7, DAGLB, DNAJA3, DNAL1, FYCO1, NPRL3, CYB5D2, RFK, ADAMTS7, MAP3K3, MYEF2, IL1B, CDC27, PRCC, CDC42EP4, ANO6, HELQ, SLC25A24, PLAUR, IRF1, KHNYN, NDUFB10, PPP2R2D, NDUFAB1, LURAP1L, PRMT5, AKAP13, ILF3, MDH1, NBR1, ACTR3, ANKLE2, ERF, KANK1, AGL, LMTK3, ARL6IP6, IGBP1, ARMCX5, KRCC1, RNF126, MCM3AP, NELFCD, C8orf82, PAIP1, MPRIP, MYPOP, PLLP, PHKA2, CXADR, KBTBD4, ANKZF1, CREB1, CHTOP, IFT57, SLC15A3, F10, PFKFB3, DAPK1, ENO1, PKIB, APPL1, CAPN13, FGGY, LEPROT, CD82, NFIL3, BRD9, DDT, CBX3, DCTN2, GATM, RYK, PPDPF, AMPD3, GCKR, EIF2D, IGFBP7, PTPRM, DPAGT1, SEMA4B, FPGS, RAB10, CCNT1, LEPR, GABARAPL2, GNPTG, SLC39A11, PSMD8, PDPK1, CAMKK2, MUS81, S100A6, CTHRC1, ANKRD50, ITGA5, RPL23A, PDCD11, ADPGK, MLLT10, PHF2, CRAT, ADI1, BTG2, PANK3, CLDN4, DLG5, DDR1, CNOT6, MIF, FAM168A, ACTG1, NFKBIE, ARGLU1, GTPBP6, CTNND2, MTFMT, MAP3K11, NIP7, P2RX4, KDSR, BTBD9, GYPC, LGALS9, ATL2, NMRAL1, PKIG, COMTD1, ERP44, EPS15, AMOTL2, NUDT22, NFE2L3, SHARPIN, RASEF, LAMC2, RAB11FIP1, CDKN1A, CES4A, ACBD5, GOT1, LHFPL2, RREB1, ACTN1, ARHGEF12, HABP2, MIB2, ING4, EPAS1, IFT38, HIBCH, LMBRD1, PTMS, CCZ1, CALU, CYLD, LOX, SLC35C1, BCL10, JUN, COL6A1, SERPINA3, SLC35B2, PHLDA2, RAP1GDS1, HPS1, ARRDC4, MICU1, GCA, JAG1, E2F5, MRPS7, GPN3, MGST2, MXRA7, MSI2, F12, MKLN1, SLC43A3, MAEA, CXCL6, PUM1, NALF1, REEP3, DCUN1D4, FNBP1, HMGN2, ASNSD1, PDGFA, NEURL3, SMCR8, KIAA1217, SERPING1, EDEM1, FAM149A, QPCT, CEP290, KPNA4, NCOR1, RABEP1, COL18A1, ABHD16A, EVI5, CSRNP2, LTBP3, ECSIT, DPY19L1, SH3BP5, MAP4K4, ECHDC3, PKNOX2, MFAP1, CCT6A, CERS6, CSRP1, MYRF, BTBD7, CGGBP1, PHF1, NAA35, ATM, MRPS14, CHMP5, AHR, BIRC3, RPP40, MAGED1, B3GALT6, LTV1, ITM2B, COX10, PGBD5, ANK3, PLD2, RBPMS, PPIH, SLAIN2, COL15A1, LYPD1, S100PBP, CWC27, LRRC8A, DUSP11, PDAP1, ABCA7, BACE2, KMT2C, PKN2, CDV3, DOCK7, SLC7A5, ACAD8, ETS1, PIGR, SLC35E2B, HDGF, EEIG1, CCSER2, LSM14A, ARID4B, CARD10, PRDM2, SLC35D2, NAA30, REXO2, CEP170B, PDGFD, SH3TC1, MARCKS, LIPH, NT5C2, HNRNPK, RPS3, EIF6, A2M, KBTBD2, CREG1, EHBP1L1, DUSP1, MGAT1, LIMCH1, GLRX3, FKBP8, MED13, PTPN11, MTX2, MAP3K5, RHOBTB1, GRWD1, PHC1, AEN, POLR2K, LMO4, SLC45A4, GPC6, ATF1, KCTD11, MORC2, ANKHD1, PLEKHO1, PYGB, SLC25A12, SBF2, METTL15, MCM7, MED19, LAPTM4B, FNDC3A, SLC38A10, ARHGAP12, FGF2, IL10RB, BRD1, PCYOX1, LAPTM4A, PPP1R14C, AK4, REV1, RAD17, FSTL3, RSRP1, PAX8, NIPA1, DNAJB11, NIF3L1, PROSER1, PML, MIER2, CYBA, IFT122, PHAX, PDCD7, FRG1, RABGAP1, APCDD1, PCDH1, PTGS1, DISP2, GTPBP2, PRELID1, PFKP, HNRNPUL2, SHROOM3, PKD2, PPP1R3B, FUT4, ANXA4, PIEZO1, HERPUD1, IL11, CAB39, CBX5, DHRS13, PNKP, MMD, GSTM4, AGPAT3, GSE1, EPB41L2, AKAP11, DNAJB9, SERPINA6, CAPN12, MEX3D, FMNL3, KRAS, RAP2C, CAST, NES, AAK1, MUC13, KIAA0753, PTDSS1, SLC44A2, NDST2, BACH1, ITGB8, MLF1, NAV1, NOC2L, AIDA, RPL13, ATP6V1A, SESTD1, CYCS, FN1, CCNI, SERINC5, SERPINB1, DUSP8, IFT22, BCL9, OCIAD2, FSTL1, PPP1R12B, DDIT4, KRT19, EGFR, CLDND1, NECAP2, CFAP68, RICTOR, MRPL15, PSAP, DDX21, PFKFB4, KIAA0040, RNASEK, SMAD3, MYLIP, IL4R, DDIT3, GNPNAT1, CDC42, IKZF4, CACYBP, RASA3, GDE1, PTGER2, NFKBIB, SBF1, NFKBIL1, BACE1, ROR2, EDEM3, ARL8A, HMGCL, SERPINE1, CHMP4B, DUSP23, IFNGR2, EGR1, ARHGAP19, ELMOD2, DNAJC2, HIP1R, NFKBIA, LAMB2, RUNX1, C1D, AREG, LRRC58, NUDT1, PPP2R3C, PXN, CCDC14, PIGU, NRBP1, PPP2R5E, PSMD7, CYB5R3, PHLDB2, SCAPER, ADAMTS1, NOSTRIN, FZD6, MAP1S, CD72, DESI2, CP, FEZ2, BTBD1, HERC4, OSMR, PDSS1, NCOR2, GGA1, PCOLCE, CTSD, AZI2, CNNM3, SIRAL1, BMP1, EIF4G2, PRDM1, BCL6, IL23A, BHLHE40, EFNB3, APCS, EPHB4, ARHGEF10L, ARPC5, PRKACA, AUP1, SBNO2, CA2, MEX3C, PWP1, SIRPA, NOP56, RAB6A, CLDN12, BTG1, RANBP1, CSRNP1, IDH2, PMAIP1, DIP2C, RPUSD4, CEBPB, HHATL, GRN, SHROOM1, HKDC1, SLC35A3, CCDC25, KCTD13, GDI2, MED29, RNF166, PSMF1, HSBP1, SLC34A2, HNF4A, INO80E, PTP4A2, PTRH2, EXPH5, EXOSC10, CCDC50, PCCA, NEDD9, NOL9, PAQR4, FBLN7, MED13L, EPC1, PNRC2, FLOT2, GGT1, COTL1, PAF1, CLIC4, C19orf81, LAMP1, IGF1R, PDX1, COL1A1, SAT1, ABCG1, IKBKE, IQCK, LIN7B, GNPAT, DYRK1A, RAPGEF2, NUP43, DDX52, SLU7, GGT6, EML2, HSPA4L, BCL2L1, POGZ, NOL3, SLC25A26, SAC3D1, RPL36, KAT6A, AKAP17A, FURIN, EHMT1, SLC41A2, ABI2, CLASRP, PSMC2, GLIPR1, IGF2, RRAD, KLHDC7A, IDE, DAB2, DEDD, NOTCH1, NDC1, PPIP5K2, MICALL1, MAP3K7, PPP2CA, MRPL46, HIPK1, FLNA, CFTR, KRABD3, CTR9, MOSPD1, DVL1, ENKUR, MRPS27, ARHGAP17, CCDC167, HRAS, CCL2, CEBPG, DPP7, CD99L2, QSOX1, C2CD3, RCAN1, ASPH, ATP6V1E1, FEM1C, PPP1R15B, CLPX, CNN2, COPS2, JUNB, BLOC1S2, CBL, MMP14, SLC37A4, PDE8A, MTRF1L, FBXO21, PITPNM1, SBK1, BICD2, PTBP3, NDUFA7, LACTB, ISG20L2, RING1, MRPL18, NBEAL2, CCL28, NFKB1, AKAP1, KDELR1, LTBR, LITAF, RND3, NAT14, KLF11, SLC25A46, CCNL2, AGTR1, MEN1, ONECUT2, BNIP2, INTS12, GMEB2, ISY1, GNB1, RBMS2, CLNS1A, RBM7, MEPCE, EMP1, LMAN2L, CAT, PLXNB1, CAMTA1, ADAM12, DSC2, KCTD18, CD276, CTTNBP2NL, RHOC, CRADD, REST, B4GALT1, MTERF4, CAV2, ENTPD6, DNAJA2, NDUFB7, HIVEP2, CHD4, IER5L, CTSA, MAP2K1, ACADVL, AXL, GMNN, OLA1, ARSD, MRPL57, PIGW, SLC9A9, CAPG, PNISR, DEFB1, CHST3, CLDN1, MRC2, RAI14, ARRDC3, CNPY3, ATP11C, PIM1, CAP1, NCAPD2, AP1S2, SIDT2, DUSP4, MTHFS, PMPCB, HCFC1R1, GPATCH8, HERC3, GCC2, ABHD12, NEK6, RAB33B, PFDN5, PEX11A, KNSTRN, HSP90AB1, PAPPA2, SEH1L, ITPR3, DPM2, ERRFI1, NFYC, ATP1A1, CDK9, FRMD8, CD74, LRSAM1, S100A4, PPIG, CXXC5, MAP7D1, SCO2, RPL3, SHISA5, IER3, KAT7, RGS2, MYH14, EIF5AL1, NF2, RDH11, ERBB2, NUP205, SLC61A1, SHB, PDLIM7, COPS5, ASCC1, CREB5, IL6, CLK1, PRPF3, MAML1, RAB8B, PRMT1, IFIT3, PLEKHB1, FOXC1, IFNAR2, SLC35A2, MTMR1, MUC20, FXR1, HES1, MAPK9, ALKBH2, RNF130, PIAS2, HNRNPF, ATF4, CNP, PPP1R18, FAM89B, KCTD12, NFIA, EIF2A, KIAA0319L, OAZ1, IFIT2, RBM27, KLC2, SDC4, OAF, ATP1B1, FXYD6, DCTPP1, ABL1, CSGALNACT2, GOLGA8B, ACTN4, SIAH1, CFL1, SH3YL1, NFKB2, SLC44A1, RAC1, HTATIP2, MRPS25, ALDH1A1, PLK2, CUL5, PTPN3, PTPN14, DAG1, DGUOK, BSG, IGFBP3, GRHL2, NOLC1, POMT2, NUP210, CNOT3, SIRT7, SLC7A1, HIVEP1, SATB1, NIFK, MAVS, IER5, CTXN1, GYS1, KMT2E, EP300, KLF4, EDN1, PUS3, ABHD14B, NACC2, NCOA7, SMG7, HS6ST1, OFD1, PNRC1, APP, ALDH1A3, ARFIP2, BPTF, ANKRD28, FBP1, CA9, GKAP1, MAFF, AGRN, LDB1, MARVELD1, ANKRD17, SHMT1, MEIS1, GTSE1, PCED1A, AMIGO2, PLS3, ITGA2, KDM6B, FOS, SAMD4A, PPP2R3A, CIZ1, C5orf15, ICAM1, LCOR, PRKCA, REM2, EHD1, DLC1, SLC4A2, SH3GLB2, LRIG3, GALNT1, SGSM1, BDKRB2, ABCC3, MRPL13, ARL2BP, PPP1R1B, PSMG2, FANCL, FRK, LPIN1, ARPIN, S100A10, MYH9, PPM1K, INIP, NUAK2, PGK1, ARVCF, DEGS1, EPN1, FIG4, CASZ1, RSF1, CMC4, RGL2, MSL3, PLEKHA1, PGAM1, REL, NFKBIZ, SENP2, MYC, MRPL3, SMOX, LANCL1, CDK6, ADPRS, CXCL1, ANKRD11, FXYD2, GNAS, RAB7A, PSEN1, FHIP2B, IFITM2, RBCK1, MYL6, RND1, CNDP2
Column: 12933_2025_2865_MOESM1_ESM.xlsx-Table_S8-Table_S8A_Target_genes_of_6_TFs_in_ductal_cells

Genes (304): G6PC3, NTNG2, ABLIM1, FBP2, PAK2, SEMA4A, SEMA5B, SEMA3A, EPHA6, ELK1, PIK3CD, PIK3CB, MET, IRS4, SRGAP1, TRPC4, TRIP10, CBLB, PRKAA2, CRK, PPP1R3F, PPP3R1, PLXNC1, ROCK2, EFNB3, INSR, NCK2, PRKAR1B, MTOR, BMPR1B, PLXNB3, BRAF, PARD6A, FLOT2, CFL2, PAK5, BMPR2, HKDC1, EIF4E1B, GCK, SEMA6D, PLXNB1, PPP1CB, ROCK1, BUB1B-PAK6, MKNK1, MYL12B, PHKA2, NEO1, RND1, CDK5, HK3, PLXNA4, PRKAB1, PLXNA1, CALML4, PRKACB, GNAI3, EFNA2, EFNB2, EIF4E, NGEF, RHEB, EFNA1, ROBO1, EPHA4, PHKG1, MAPK8, ARHGEF12, DCC, NFATC2, CALM3, UNC5D, PARD6G, LRRC4C, PYGB, SEMA4G, ROBO3, PYGM, IRS1, SHC3, GDF7, ITGB1, TRPC3, EIF4E2, TRPC5, SSH2, PRKCA, EPHB3, ACACA, FZD3, PLCG2, RAPGEF1, PLXNA3, ROBO2, SOS1, IKBKB, CALML3, PRKAR1A, PPP3CA, MAPK3, G6PC2, NTN3, SSH3, SHH, RGS3, PPP3CB, PIK3R1, PRKAG3, AKT2, TSC1, SEMA6B, PRKAG2, SRC, SLIT3, PLXNA2, SOCS4, GYS2, NTN1, MYL12A, RAC2, SEMA7A, UNC5C, NTN4, PYGL, SEMA3C, NFATC3, AKT1, PRKACG, WNT5B, BOC, PLXNB2, PPP1CC, NFATC4, PIK3R2, GNAI2, UNC5B, MAP2K1, NTNG1, SREBF1, SEMA6C, FYN, PPP3R2, ABLIM2, CALM2, SH2B2, NRAS, SOS2, HK1, SEMA5A, SOCS3, ENAH, EPHB4, CBL, NCK1, PPP1R3E, PTPRF, MKNK2, BMP7, TRPC6, DPYSL2, RAF1, SMO, FASN, PTPN11, SHC2, PRKCZ, SEMA3G, RPS6, SEMA4D, PPP1R3A, PRKAA1, PPP1CA, SEMA3B, INS, RHOA, PKLR, UNC5A, RHOQ, GYS1, BAD, PAK3, SLIT1, GSK3B, WNT4, RASA1, IRS2, EFNB1, MAPK10, CAMK2D, PPP1R3D, PTK2, SSH1, SHC4, EPHA7, PLCG1, CRKL, EXOC7, RYK, PHKB, PRKAG1, SLIT2, SORBS1, CFL1, ABL1, PRKCI, NRP1, EFNA5, PPP3CC, SRGAP3, EPHB1, CXCR4, ACACB, CAMK2B, CALML5, SEMA6A, TRPC1, PRKAR2B, MYL5, EFNA4, CAMK2G, SEMA4B, MYL9, MAP2K2, CALML6, CALM1, LRRC4, FES, CAMK2A, EPHB6, PAK6, EPHA2, PARD6B, PCK1, SEMA4F, AKT3, GRB2, GNAI1, SHC1, PPP1R3C, INPP5A, PTCH1, SEMA3D, PHKA1, WNT5A, PARD3, PHKG2, EPHA3, MAPK1, FOXO1, RAC1, CDC42, PRKAB2, CXCL12, RPS6KB2, HK2, SEMA3F, SOCS1, ABLIM3, EPHB2, EPHA5, RAC3, FBP1, EIF4EBP1, KRAS, EFNA3, PDE3B, RGMA, LIMK2, SOCS2, TSC2, MAPK9, FLOT1, PPP1R3B, PIK3R3, RHOD, L1CAM, SEMA4C, SLC2A4, LIMK1, LRIG2, PRKAR2A, ILK, SRGAP2, RRAS, RPS6KB1, PDPK1, EPHA1, SEMA3E, ARAF, LIPE, PPARGC1A, PAK1, G6PC1, INPPL1, PTPN1, PIK3CA, RPTOR, EPHA8, HRAS, PCK2, PAK4, PRKACA, DPYSL5
Column: 12933_2025_2865_MOESM1_ESM.xlsx-Table_S8-Table_S8B_Genes_in_two_disease-specific_pathways

Paper: PMC12291316
